Paper: PMC8194229
Gene lists read by software from the paper's tables and supplementary files (Rummagene). Names were converted to human gene symbols, whatever the organism studied; row order is not kept.

Column: 12864_2021_7628_MOESM1_ESM.docx-1-Driver_Genes
Caption: (BP), cellular component (CC)and molecular functions (MF) with R package GOplot [24]. We captured **1**  Additional file 1 Figure S1. The rest of Independent-Communities networks in community network, enriched with the known Gene Ontology (GO) terms. The node and edge represent genes and interaction in community.Figure S2. Functional pathway in ClueGO. It presents the genes and information related to their associated genes. The bars represent the number of the genes from Community NO.121, 126, 172 found associated with the pathway. The different color of the bars denotes diverse pathway types.Table S1. Number of mutated samples for each subtype for each community. This table supplements the discussion of community identified in Independent-Community model. In Table 1 in S1 Text we show the number of mutated samples for each community for each subtype. Figure 3C in S1 Text shows the distribution for each gene. The total number of mutated samples for 4 subtypes are shown in the first row. For each community, we computed the number of samples with mutations in at least one gene in the community (followed by the number of mutated samples for each gene in the community). * indicates the significance of subtype enrichment relative to the overall mutations of a given community (or a gene) across all the subtypes. (*** for p < 0.01, ** for p < 0.05, and * for p < 0.1).Table S2. The list of AUC, regulation score and module about top-10 driver genes in each cancer
Genes (59): ACTL6A, ADCK5, ADH1C, ASXL1, ATAD2, ATP6V0D2, CD48, CDC73, CDCA2, CNIH3, CNTN4, CYSLTR2, DDX27, DPYSL2, DSC3, DSG3, EDARADD, EREG, FGFR1, GLIPR2, GPR87, HCK, HIC1, IGSF1, KCNK9, KIFC2, LAD1, LANCL3, LCE2D, LY6E, MED30, MRAP2, MTHFD1L, MUC1, MYL9, OXGR1, PEX19, PLCG1, PRKAR2A, PRPF6, PSMD4, RBPMS, RHPN1, RNF150, SATB1, SCAMP3, SETMAR, SLC25A19, SLC4A4, SLURP1, SNAI2, SPART, STX16, TM4SF19, TMEM40, TNNI1, TWIST1, USP51, ZNF41
